Paper: PMC8585480
Source: Rummagene, which extracts columns of genes from supplementary tables. Genes are given as human symbols even where the study used another organism, and not in the table's order.

Column: elife-68671.nxml--Gene
Caption: (MI-associated) CpGs showed the same directions in our study and in the previous study. (**Author response table 1**)ATP2B2TGFBR1BNC2PTPN5PSME4TSSC1GTF2I(PTBP1**)ITGB2KANK2FUT1ADAMTS2TRAPPC9MLPHCASRAGAUBR4MAD1L1ESDPTPRN2IGF1RFGGY(DLX2**)ZFATZNHIT6(OTX2-AS1**)RCHY1;THAP6SLCO3A1ZNF541ZNF518BCYFIP1IRF9ZNF254MPPED1TNXBMIR182CDH23HPCAL1(THBS1**)(MNX1-AS1**)(LOC339529**)PRRG4(MIR138-1**)(MIR5095**)GUCA1BANO1(LINC01312**)(RCAN3**)SFTA3STAMBPL1; ACTA2(BHLHE40**)
Genes (36): ADAMTS2, AGA, ANO1, ATP2B2, BNC2, CASR, CDH23, CYFIP1, EIPR1, ESD, FGGY, FUT1, GTF2I, GUCA1B, HPCAL1, IGF1R, IRF9, ITGB2, KANK2, MAD1L1, MLPH, MPPED1, PRRG4, PSME4, PTPN5, PTPRN2, SLCO3A1, TGFBR1, TNXB, TRAPPC9, UBR4, ZFAT, ZNF254, ZNF518B, ZNF541, ZNHIT6

Column: elife-68671-supp2.docx-5-Gene
Caption: EWAS revealed an excess of association across a range of P thresholds (**Supplementary file 2A**)  Detailed results and interpretation of the present study.(A) Number of methylation markers associated with incident coronary heart disease across the range of P thresholds in the epigenome-wide association study. (B) Manhattan plot (A) and QQ plot (B) of the P values of the associations between each cytosine-phosphoguanine (CpG) site and incident coronary heart disease. In the Manhattan plot, the red line represents -log10(P) at false discovery rate (FDR) = 0.05. (C) Gene enrichment analysis of 2106 probes from the brown module which was significantly associated with coronary heart disease. (D) Associations of 25 significant CpGs with risk of coronary heart disease among 880 participants without usage of blood pressure lowering drug. (E) Association between quartile methylation level of identified CpGs and systolic blood pressure* (mmHg). (F) Association between quartile methylation level of identified CpGs and diastolic blood pressure* (mmHg). (G) The annotated or nearest annotated gene of the identified CHD-associated CpGs in our study and the previous GWAS finding
Genes (20): ANKS1A, ATRN, CC2D1B, EDC3, IMPDH2, MACROD1, MRPL23, PEMT, PLOD3, PLXNB2, QRICH1, RERE, RPIA, SNRPB, SNX30, TAF11, TBR1, TOR1AIP1, ZNF790, ZNHIT1
